Paper: PMC4529906
Source: Rummagene, which extracts columns of genes from supplementary tables. Genes are given as human symbols even where the study used another organism, and not in the table's order.

Column: BMRI2015-205247.nxml--Gene_symbols
Caption: Table 1 differential usage of the CRC and AD networks (from Supplementary Figures S1–S3). **Table 2**  KEGG pathways associated with the 16 oppositely expressed common genes (in Table 1) in the AD and the CRC networks. From the AD and the CRC networks, pathway information of the 16 genes was obtained. The 16 genes were inversely expressed in the pathways between the AD and the CRC networksPTPN6IRAK3FLT3DDIT3FASIRF3CCR6CD28FCER1GNGFRFN1BADCD36PPARDABL1EGFR
Genes (16): FLT3 IRF3 BAD FN1 NGFR CD28 DDIT3 PPARD FAS EGFR CD36 ABL1 CCR6 FCER1G IRAK3 PTPN6
